Paper: PMC2367462
Gene lists read by software from the paper's tables and supplementary files (Rummagene). Names were converted to human gene symbols, whatever the organism studied; row order is not kept.

Column: 1753-6561-1-S1-S85.nxml--Gene_symbol
Caption: chromosome region of co-localized transcripts, 13q34 region, and noted similar results. Using univariate analysis, 1**2**  Univariate transcript heritability and linkage analysis compared to principal-component approach: chromosome 13q34 regionLMAN2XPCPDLIM4POLGPPIEMAN1A2CBX5COX17HAX1NMT1RDBPMRPS70.28 (0.13)0.21 (0.10)0.20 (0.12)
Genes (15): ACTA2, ASS1, CAP1, DLG5, EHD3, IRF1, IRF9, LUC7L, MX2, NUCB2, PHGDH, PKIG, SLC7A5, SNX4, YWHAQ

Column: 1753-6561-1-S1-S85.nxml--Gene_Symbol
Genes (12): CBX5, COX17, HAX1, LMAN2, MAN1A2, MRPS7, NELFE, NMT1, PDLIM4, POLG, PPIE, XPC
